Paper: PMC12528641
Source: Rummagene, which extracts columns of genes from supplementary tables. Genes are given as human symbols even where the study used another organism, and not in the table's order.

Column: 44445_2025_Article_68.nxml-Table_2-Unnamed_1
Genes (4): C2, C3, C4A, C5
